Paper: PMC11909011 (part 3 of 3)
Gene lists read by software from the paper's tables and supplementary files (Rummagene). Names were converted to human gene symbols, whatever the organism studied; row order is not kept.

Column: CAM4-14-e70765-s002.xlsx-Table_S8-Table_S8_Ordered_list_of_phosphopeptides_top_to_bottom_corresponding_to_the_y-axis_of_the_heatmap_shown_in_Figure_1D
Genes (1913): AAAS, AAGAB, AAK1, ABCA2, ABCC5, ABCF1, ABI1, ABI2, ABL1, ABL2, ABLIM1, ACACA, ACIN1, ACTR8, ADAM17, ADAM9, ADAR, ADD1, ADD3, ADGRL2, ADISSP, ADRM1, AEBP2, AFAP1, AFAP1L2, AFDN, AFF4, AGAP1, AGAP3, AGFG1, AGPS, AHCTF1, AHDC1, AHNAK, AHNAK2, AJUBA, AKAP11, AKAP12, AKAP13, AKAP17A, AKIRIN2, AKT1, AKT1S1, ALDOA, ALKBH5, ALS2, AMOTL2, AMPD2, ANAPC1, ANK1, ANK2, ANK3, ANKHD1, ANKLE2, ANKRD11, ANKRD17, ANKRD26, ANKRD28, ANKS1A, ANLN, ANXA1, ANXA2, AP1AR, AP2A1, AP3B1, APBA1, APC, APPL1, ARAF, ARAP3, AREL1, ARFGAP2, ARFGEF1, ARFGEF2, ARFIP1, ARGLU1, ARHGAP1, ARHGAP11A, ARHGAP12, ARHGAP21, ARHGAP23, ARHGAP29, ARHGAP35, ARHGAP39, ARHGAP8, ARHGDIA, ARHGEF1, ARHGEF10, ARHGEF11, ARHGEF12, ARHGEF16, ARHGEF18, ARHGEF2, ARHGEF26, ARHGEF35, ARHGEF40, ARHGEF5, ARHGEF7, ARID1A, ARID1B, ARID3A, ARID4A, ARID4B, ARL6IP4, ARPC5L, ARPP19, ARRB1, ARVCF, ASAP1, ASF1A, ASH1L, ASMTL, ASPSCR1, ASS1, ASXL2, ATAD2, ATF2, ATF7, ATF7IP, ATG16L1, ATG2B, ATG4D, ATL2, ATN1, ATP11C, ATP2A3, ATP2B1, ATP8B1, ATRIP, ATRX, ATXN2, ATXN2L, ATXN7L3B, AVEN, AVL9, BABAM1, BACC1, BAD, BAG3, BAG6, BAIAP2, BAIAP2L1, BASP1, BAZ1A, BAZ1B, BAZ2A, BBX, BCAR3, BCKDHA, BCL2L13, BCL9L, BCLAF1, BCLAF3, BCR, BICD1, BICD2, BIN1, BIRC6, BLM, BLTP3A, BLTP3B, BMS1, BNIP2, BNIP3L, BOD1L1, BOP1, BORA, BORCS5, BPTF, BRAF, BRAP, BRCA1, BRD2, BRD3, BRD4, BRD8, BRIX1, BRPF1, BRSK1, BRSK2, BSDC1, BTBD10, BTN2A1, BUD13, BUD23, BZW1, C11orf96, C1orf21, C1orf226, C1orf35, C2CD2L, C2CD5, C5orf24, C6orf132, C9orf78, CAAP1, CACTIN, CAD, CALD1, CALM1, CAMK2D, CAMKK2, CAMSAP1, CAMSAP2, CAMSAP3, CANX, CAP1, CARHSP1, CARMIL1, CARMIL2, CASC3, CASK, CASKIN1, CASKIN2, CASP8AP2, CAST, CBARP, CBFA2T2, CBL, CBX3, CBX4, CBY1, CC2D1A, CCAR2, CCDC28B, CCDC43, CCDC6, CCDC86, CCDC88A, CCDC88C, CCDC9, CCDC93, CCNE2, CCNK, CCNL1, CCNL2, CCNT2, CCNY, CCNYL1, CCPG1, CCT2, CCT3, CCZ1B, CD2AP, CD2BP2, CDC16, CDC23, CDC25B, CDC42BPA, CDC42BPG, CDC42EP4, CDC42SE1, CDC5L, CDC6, CDCA2, CDCA3, CDH6, CDK1, CDK10, CDK11A, CDK12, CDK13, CDK16, CDK17, CDK18, CDK2, CDK5RAP2, CDK7, CDK9, CDKL5, CDR2L, CDS1, CDS2, CDYL, CEBPB, CEBPZ, CELF1, CELSR1, CENPC, CENPE, CENPF, CEP170, CEP170B, CEP350, CEP43, CEP55, CEP85, CERT1, CFDP1, CGN, CHAF1A, CHAF1B, CHAMP1, CHD1, CHD3, CHD4, CHD5, CHD7, CHD8, CHMP2B, CHMP3, CHMP7, CHP1, CIAPIN1, CIC, CIT, CIZ1, CKAP2, CLASP1, CLASP2, CLASRP, CLCC1, CLCN7, CLDN3, CLINT1, CLIP1, CLIP2, CLK3, CLK4, CLN3, CLNS1A, CLSPN, CLTA, CLTC, CMTM4, CNBP, CNN3, CNOT12, CNOT2, CNOT4, COG1, COIL, COPB2, COPE, COPRS, CPEB4, CPNE3, CPSF7, CRACD, CRACDL, CRAMP1, CRIP2, CRKL, CRMP1, CRTC1, CRTC2, CRTC3, CRYBG3, CSDE1, CSNK1D, CSNK1G3, CSNK2B, CSRP1, CTBP2, CTCF, CTDSPL2, CTNNA1, CTNNB1, CTNND1, CTPS1, CTPS2, CTR9, CTTN, CTTNBP2NL, CUL4A, CUL4B, CWC22, CWC25, CXorf38, CYBRD1, CYGB, DAB2IP, DAP, DAXX, DBN1, DBNL, DBR1, DCAF15, DCAF5, DCAF8, DCHS1, DCLK1, DCLK2, DCP1A, DDA1, DDB2, DDHD1, DDX1, DDX10, DDX20, DDX21, DDX23, DDX24, DDX39B, DDX41, DDX54, DDX55, DEK, DENND1A, DENND2B, DENND4C, DENND5A, DENND5B, DEPDC1B, DEPTOR, DGAT1, DGCR8, DHX16, DHX38, DHX9, DIAPH3, DICER1, DIDO1, DIP2C, DKC1, DLAT, DLG1, DLG2, DLG4, DLG5, DLGAP4, DLGAP5, DMWD, DMXL1, DMXL2, DNAJA1, DNAJC2, DNAJC21, DNAJC5, DNM1, DNTTIP2, DOCK4, DOCK7, DOT1L, DPYSL2, DPYSL3, DPYSL5, DSC2, DSN1, DSP, DTD1, DTL, DTNB, DUSP16, DUSP6, DUT, DVL3, DYNC1H1, DYNC1I2, DYNC1LI1, DYNC1LI2, DYRK1A, DYRK2, E2F8, EAF1, EBAG9, ECE1, ECT2, EDC3, EDC4, EEF1B2, EEF1D, EEF1G, EEF2, EEF2K, EEPD1, EFR3B, EFTUD2, EGFR, EHBP1, EHBP1L1, EHMT1, EHMT2, EI24, EIF2A, EIF2AK2, EIF2S1, EIF2S2, EIF3A, EIF3B, EIF3C, EIF3E, EIF3F, EIF3G, EIF3J, EIF3K, EIF4A1, EIF4B, EIF4EBP1, EIF4EBP2, EIF4ENIF1, EIF4G1, EIF5, EIF5B, EIF6, ELAC2, ELAVL1, ELAVL2, ELAVL4, ELF1, ELF2, ELL, ELOVL5, EMD, EML3, EML4, EMSY, ENAH, ENC1, ENTR1, EP400, EPB41, EPB41L1, EPB41L2, EPB41L3, EPB41L4A, EPB41L4B, EPHA2, EPN1, EPN2, EPN3, EPPK1, EPRS1, EPS15, EPS15L1, EPS8L1, EPS8L2, ERBB2, ERBIN, ERC1, ERC2, ERCC6, ERCC6L, ERF, ERICH1, ERRFI1, ESCO2, ESF1, ESPN, ESS2, ESYT1, ESYT2, ETV3, EVA1A, EVL, EXOC1, EXOC2, EXOC7, EXOSC2, EXOSC5, EXOSC9, EYA3, EZH2, FAM117A, FAM117B, FAM120A, FAM169A, FAM171B, FAM177A1, FAM193A, FAM219A, FAM234B, FAM53C, FAM76B, FARP1, FASN, FAT2, FBL, FBRS, FBRSL1, FBXO42, FBXW5, FCHO1, FCHO2, FCHSD2, FER, FERMT2, FGD1, FGD4, FILIP1L, FIP1L1, FKBP15, FKBP3, FLCN, FLII, FLNA, FLNB, FLYWCH2, FMNL2, FNBP1, FNBP4, FNIP1, FOSL2, FOXK1, FOXK2, FOXP1, FOXP4, FRMD4A, FRS2, FSD1L, FTSJ1, FXR1, FZR1, G3BP1, G3BP2, GAB1, GAK, GAPDH, GAPVD1, GARNL3, GAS2L1, GATAD2A, GATAD2B, GBF1, GEMIN5, GGT7, GIGYF2, GIPC1, GIT1, GLCCI1, GLYR1, GMIP, GMNN, GMPS, GNAS, GNL1, GOLGA2, GOLGA4, GOLGA5, GON4L, GORASP2, GPAM, GPATCH4, GPCPD1, GPRC5A, GPSM1, GRAMD1B, GRHL2, GRIP1, GRK2, GRWD1, GSK3B, GSS, GTF2F1, GTF2I, GTF3C1, GTF3C2, GTF3C3, GTPBP1, GTSE1, H3-4, H4C1, HABP4, HASPIN, HAT1, HBS1L, HCFC1, HDAC1, HDAC4, HDGF, HDGFL2, HDLBP, HEATR6, HECTD4, HELZ, HERC1, HERC2, HERPUD2, HGH1, HID1, HIRIP3, HIVEP1, HIVEP2, HJURP, HMBOX1, HMG20A, HMGA2, HMGCS1, HMGN1, HMGN2, HMGXB4, HMMR, HNRNPA1, HNRNPC, HNRNPD, HNRNPDL, HNRNPH1, HNRNPK, HNRNPL, HNRNPM, HNRNPU, HNRNPUL1, HNRNPUL2, HP1BP3, HPS5, HS1BP3, HSP90AA1, HSP90AB1, HSPA4, HSPB8, HSPBP1, HSPD1, HSPH1, HTATSF1, HTT, HUWE1, HYCC2, IARS1, ICE2, ID2, IFT43, IGF2BP2, IGF2R, IK, ILF3, INCENP, INO80B, INPP5F, INSM1, INTS12, INTS3, IPO5, IREB2, IRF2BP1, IRF2BP2, IRF2BPL, IRS1, IRS2, ISCU, ISL1, ITGB4, ITPR1, ITPRID2, ITSN2, IWS1, JMJD1C, JPH1, JPT1, JPT2, JUN, JUNB, JUND, JUP, KALRN, KANK2, KAT5, KAT7, KATNA1, KATNB1, KATNIP, KCNH2, KCTD15, KCTD3, KDM1A, KDM1B, KDM2A, KDM4A, KGD4, KHDRBS1, KHSRP, KIAA0753, KIAA0930, KIAA1143, KIAA1217, KIAA1549, KIAA1671, KIDINS220, KIF13A, KIF13B, KIF1B, KIF23, KIF2A, KIF4A, KLC1, KLC2, KLC3, KLF16, KMT2A, KMT2B, KMT2D, KMT2E, KNL1, KNOP1, KRI1, KRT17, KRT18, KRT19, KRT7, KRT8, KSR1, KTN1, LAD1, LARP1, LARP1B, LARP4, LARP4B, LARP7, LASP1, LATS1, LDB1, LEMD2, LEMD3, LEO1, LGALS1, LGALS8, LIG1, LIG3, LIMA1, LIMCH1, LIMD2, LIN54, LIN9, LLGL2, LMNA, LMNB1, LMNB2, LMO7, LRATD2, LRRC1, LRRC47, LRRFIP1, LRRFIP2, LRWD1, LSM11, LSM14A, LSM14B, LSR, LTV1, LUC7L2, LUZP1, LYST, LZTS1, M6PR, MACIR, MACO1, MAF1, MAGED2, MAP1A, MAP1B, MAP1S, MAP2, MAP2K2, MAP2K4, MAP3K1, MAP3K2, MAP3K21, MAP3K3, MAP3K4, MAP3K5, MAP3K7, MAP4, MAP4K3, MAP4K4, MAP7, MAP7D1, MAP7D2, MAPK1, MAPK14, MAPK3, MAPK6, MAPK7, MAPK8, MAPK8IP3, MAPKAP1, MAPRE1, MAPRE3, MAPT, MARCKS, MARCKSL1, MARK2, MARK3, MARVELD2, MAST1, MAST2, MAST3, MASTL, MATR3, MBD2, MBD3, MBP, MCM10, MCM2, MCM3, MCM3AP, MCM4, MCMBP, MCRIP1, MCRS1, MDC1, MDH1, MEAF6, MECOM, MECP2, MED1, MED12, MED15, MED19, MEF2A, MELK, MEPCE, METAP2, METTL3, MFAP1, MFF, MFSD6, MGA, MGRN1, MIA3, MICAL1, MICAL3, MICALL1, MICALL2, MIDEAS, MIEF1, MIER1, MIER3, MIGA2, MIIP, MINK1, MIOS, MIS18BP1, MISP, MKI67, MKNK2, MLLT10, MLLT3, MMACHC, MON1A, MON1B, MORC2, MORC3, MOV10, MPHOSPH10, MPLKIP, MPRIP, MPST, MRGBP, MRPS16, MRTFA, MRTFB, MRTO4, MSH6, MSI1, MTA1, MTA2, MTA3, MTCL1, MTCL2, MTCL3, MTDH, MTFR1L, MTMR1, MTMR10, MTMR12, MTMR3, MTMR4, MTOR, MTRES1, MTUS2, MVD, MXRA7, MYBBP1A, MYBL2, MYC, MYCBP2, MYCN, MYH10, MYH14, MYH9, MYL6, MYO10, MYO18A, MYO1C, MYO5A, MYO9B, MYOF, MYSM1, MYT1L, N4BP1, NAA15, NAA30, NAB1, NAB2, NACC1, NADK, NASP, NAV1, NAV2, NAV3, NBEA, NBR1, NCAM1, NCAPD2, NCAPG, NCAPH, NCBP1, NCBP3, NCK1, NCKAP5L, NCOA2, NCOA3, NCOA5, NCOR1, NCOR2, NDC1, NDRG1, NDRG3, NDUFV3, NECTIN3, NEDD4L, NEK1, NEK9, NELFA, NES, NEURL4, NFAT5, NFATC2IP, NFATC3, NFIB, NFIC, NFIX, NFRKB, NFX1, NGDN, NHERF1, NHSL1, NHSL3, NIBAN2, NIPBL, NKAP, NKTR, NMD3, NME1, NMT1, NOL9, NOLC1, NOP14, NOP2, NOP53, NOP56, NOP58, NOPCHAP1, NOTCH2, NPAT, NPM1, NR2C2, NRBP1, NRCAM, NRDC, NSD2, NSD3, NSFL1C, NSRP1, NSUN2, NSUN5, NT5C2, NTRK3, NUCKS1, NUCLEOLIN, NUDC, NUFIP2, NUMA1, NUMBL, NUP107, NUP153, NUP188, NUP205, NUP214, NUP35, NUP88, NUP93, NUP98, OBI1, OCIAD1, OCLN, OGA, OGFR, OPHN1, OPTN, ORC2, OSBP, OSBPL10, OSBPL11, OSBPL3, OSBPL6, OSBPL8, OSTM1, OTUD4, OTUD7B, OXSR1, PA2G4, PABIR1, PABIR2, PABPN1, PACS1, PACSIN2, PACSIN3, PAGR1, PAICS, PAK1, PAK2, PAK4, PAK6, PALLD, PALM, PAN3, PANK2, PAPOLA, PARD3, PARD6B, PARG, PARP1, PARP8, PARVA, PATJ, PATL1, PAWR, PAX8, PAXX, PBDC1, PBRM1, PBX2, PCBP1, PCBP2, PCDH1, PCDH7, PCF11, PCM1, PCNP, PDAP1, PDCD4, PDCL, PDE12, PDE4D, PDE5A, PDE7A, PDE8A, PDHA1, PDHX, PDLIM2, PDLIM4, PDLIM5, PDPK1, PDS5A, PDS5B, PDXDC1, PEBP1, PELP1, PEX14, PFDN4, PFKFB2, PFKP, PGAM1, PGM1, PGM2, PGRMC1, PHACTR4, PHC3, PHF10, PHF14, PHF2, PHF23, PHF3, PHF6, PHF8, PHIP, PHKA2, PHLDA2, PHLDB1, PHLDB2, PHRF1, PI4K2A, PI4KB, PIAS1, PIAS2, PICALM, PIEZO1, PIK3R2, PIKFYVE, PIMREG, PIP4P2, PIP5K1A, PITPNM3, PJA1, PKD2, PKN1, PKN2, PKP2, PKP3, PKP4, PLCG1, PLCH1, PLCL2, PLEC, PLEKHA2, PLEKHA5, PLEKHA6, PLEKHG1, PLEKHG3, PLEKHG4B, PLEKHG5, PMS2, PNISR, POGZ, POLDIP2, POLR1D, POLR1F, POLR2A, POLR3E, POM121, POP1, POU2F1, PPA2, PPFIA1, PPFIA2, PPFIA3, PPFIBP1, PPFIBP2, PPHLN1, PPIG, PPIP5K2, PPL, PPM1H, PPME1, PPP1CA, PPP1CC, PPP1R10, PPP1R12A, PPP1R12C, PPP1R13L, PPP1R14A, PPP1R16A, PPP1R18, PPP1R2, PPP1R35, PPP1R37, PPP1R3D, PPP1R9A, PPP1R9B, PPP2R5D, PPP4R2, PPP4R3A, PPP6R1, PPP6R3, PQBP1, PRAG1, PRC1, PRCC, PRDM2, PRICKLE2, PRKAA1, PRKAB1, PRKAR2A, PRKAR2B, PRKCD, PRKCE, PRKCI, PRKD1, PRKD3, PRKRA, PRMT1, PROSER2, PRP4K, PRPF3, PRPF31, PRPF38A, PRPF38B, PRPF40A, PRPH, PRPSAP2, PRR11, PRR12, PRR36, PRR5, PRRC2A, PRRC2B, PRRC2C, PSEN1, PSIP1, PSMA3, PSMA5, PSMD1, PSRC1, PSTPIP1, PTBP1, PTDSS1, PTDSS2, PTGES3, PTK2, PTPN12, PTPN13, PTPN14, PTPN21, PUM1, PUM2, PURB, PWWP2B, PXN, PYGO2, QRICH1, R3HDM1, R3HDM2, RAB11FIP1, RAB11FIP5, RAB12, RAB18, RAB1A, RAB27A, RAB3GAP1, RAB3IP, RAB6A, RAB9A, RABEP1, RABGAP1, RABGEF1, RAD23B, RAF1, RAI14, RALBP1, RALGAPA1, RALGAPA2, RALGAPB, RALGPS2, RALY, RAN, RANBP1, RANBP10, RANBP2, RANBP9, RAP1GAP2, RAPGEF1, RAPGEF2, RAPGEF6, RAPH1, RASAL2, RASAL3, RASSF1, RAVER1, RB1, RBBP5, RBBP6, RBL1, RBM10, RBM12B, RBM14, RBM15, RBM15B, RBM17, RBM23, RBM25, RBM26, RBM27, RBM3, RBM33, RBM39, RBM4B, RBM5, RBM6, RBM7, RBM8A, RBMS2, RBMX, RBMX2, RBMXL1, RCC1, RECQL5, REEP3, RELB, RELCH, REM2, REPS1, RER1, RERE, RETREG2, RETREG3, RFC1, RFTN1, RFX7, RGL1, RGS10, RHPN2, RIC8B, RICTOR, RIMS2, RIMS3, RIN1, RIOK1, RIOK2, RIPK4, RIPOR2, RMI1, RNF185, RNF2, RNF20, RNF213, RNF216, RNF4, ROCK1, RPA1, RPL12, RPL13, RPL18, RPL19, RPL23A, RPL26, RPL28, RPL3, RPL30, RPL32, RPL4, RPLP1, RPLP2, RPRD1B, RPRD2, RPS10, RPS2, RPS20, RPS27A, RPS3A, RPS6, RPS6KA1, RPS6KA2, RPS6KA3, RPS6KA6, RPS8, RPS9, RPSA, RPTOR, RRAGC, RREB1, RRP12, RRP1B, RRP8, RSBN1L, RSF1, RSL1D1, RSRC2, RUFY3, RUNDC1, RUNDC3A, RYBP, SAAL1, SAC3D1, SACK1D, SACK1G, SACK1H, SAFB, SALL3, SAMHD1, SAP130, SAP30, SAPCD2, SASH1, SBNO1, SCAF1, SCAF11, SCAF4, SCAMP3, SCEL, SCML2, SCRIB, SCYL1, SCYL2, SDAD1, SDC1, SEC16A, SEC23IP, SEC31A, SEC62, SENP6, SEPTIN2, SEPTIN5, SEPTIN6, SEPTIN7, SEPTIN9, SERBP1, SET, SETD2, SETX, SF1, SF3A1, SF3B1, SF3B2, SFPQ, SFSWAP, SGIP1, SGO1, SGPP1, SH2B2, SH2D3A, SH2D5, SH3BP1, SH3BP4, SH3BP5L, SH3KBP1, SH3PXD2A, SH3RF1, SHARPIN, SHB, SHROOM3, SHTN1, SIK3, SIN3A, SIPA1L1, SIPA1L2, SIRT6, SKA3, SKIC2, SKP2, SLAIN2, SLBP, SLC12A2, SLC12A4, SLC12A6, SLC16A1, SLC20A2, SLC26A2, SLC35B2, SLC35F6, SLC43A2, SLC4A1AP, SLC4A2, SLC5A3, SLC6A15, SLC7A5, SLCO3A1, SLK, SLMAP, SLTM, SLX4, SMAD5, SMARCA1, SMARCA4, SMARCA5, SMARCAD1, SMARCC1, SMARCC2, SMC4, SMG7, SMG9, SMN1, SNAP25, SNAP91, SND1, SNRK, SNRNP70, SNX1, SNX17, SNX3, SON, SORBS1, SORBS2, SORBS3, SOWAHC, SOX13, SP100, SP4, SP9, SPAG9, SPECC1L, SPEN, SPIN1, SPINDOC, SPIRE1, SPIRE2, SPRY1, SPRY4, SPTAN1, SPTBN1, SPTBN2, SQSTM1, SRA1, SRCAP, SRF, SRFBP1, SRGAP1, SRGAP2, SRP72, SRPK1, SRRM1, SRRM2, SRRM4, SRRT, SRSF1, SRSF10, SRSF11, SRSF2, SRSF6, SRSF7, SRSF8, SRSF9, SSBP2, SSBP3, SSBP4, SSH1, SSH2, SSH3, SSRP1, ST13, STAT1, STAT3, STAU1, STIM2, STK10, STK11IP, STK3, STK39, STMN1, STMN2, STOM, STRAP, STRIP1, STRN, STRN3, STUB1, STXBP5, SUCO, SUDS3, SUGT1, SUN2, SUPT5H, SUPT6H, SURF6, SUV39H1, SUZ12, SVIL, SYMPK, SYN2, SYNE2, SZRD1, TAB2, TAB3, TACC2, TACC3, TAF12, TAF3, TAF7, TAF9, TAGLN2, TALDO1, TANC1, TANC2, TAOK1, TASOR, TASOR2, TBC1D1, TBC1D10A, TBC1D10B, TBC1D13, TBC1D2, TBC1D24, TBC1D4, TBC1D5, TCF12, TCF20, TCF4, TCOF1, TCP1, TDP1, TENM3, TERF2, TERF2IP, TES, TET2, TET3, TEX10, TEX2, TFDP1, TFE3, TFIP11, TFPT, THEMIS2, THOC2, THRAP3, THUMPD1, TICRR, TIMELESS, TINF2, TJP1, TJP2, TJP3, TLE3, TLE4, TLK2, TLN1, TLN2, TMCC3, TMEM131, TMEM185B, TMEM192, TMEM201, TMEM245, TMEM51, TMEM87A, TMEM94, TMF1, TMOD2, TMOD3, TMPO, TMX2, TNIK, TNK1, TNRC18, TNRC6B, TNRC6C, TNS3, TOE1, TOM1, TOM1L1, TOMM70, TOP2A, TOP2B, TOPBP1, TOPORS, TOR1AIP1, TOR1AIP2, TP53BP1, TP53BP2, TPD52, TPI1, TPR, TPRN, TPX2, TRA2A, TRA2B, TRAFD1, TRAPPC14, TRERF1, TRIM16, TRIM2, TRIM24, TRIM25, TRIM27, TRIM28, TRIM3, TRIM33, TRIM36, TRIM56, TRIO, TRIOBP, TRIP10, TRIP11, TRIP12, TRMT1L, TRMT61A, TRPS1, TRRAP, TSC2, TSLIG2, TSSC4, TTBK1, TTC33, TTC7A, TTF1, TTK, TTLL12, TUBA1A, TUBB2A, TUBGCP3, TULP4, TWF1, TXLNG, U2AF2, U2SURP, UBA1, UBA52, UBAP1, UBAP2L, UBE2J1, UBE2O, UBE4B, UBL7, UBN1, UBN2, UBR4, UBR5, UBXN1, UBXN7, UCKL1, UFD1, UHRF1, UHRF2, UIMC1, ULK1, UMPS, UNC45A, USO1, USP15, USP16, USP20, USP24, USP36, USP47, USP48, USP6NL, USP8, USP9X, UTP14A, UTRN, VANGL1, VASP, VAV2, VCL, VDAC1, VGLL4, VIM, VIPAS39, VIRMA, VPS13D, VPS50, WAC, WAPL, WASF1, WASHC2A, WASHC2C, WASHC4, WASL, WBP11, WDCP, WDFY3, WDR13, WDR26, WDR3, WDR43, WDR44, WDR46, WDR47, WDR48, WDR55, WDR59, WDR62, WDR7, WDR70, WDR75, WDTC1, WEE1, WIPF2, WIZ, WNK1, WRAP53, WRNIP1, WWC1, WWC2, XPO4, XPR1, XRCC1, XRN1, XRN2, YAP1, YBX1, YBX3, YEATS2, YES1, YLPM1, YTHDC1, YTHDC2, YWHAG, ZBTB1, ZBTB21, ZBTB33, ZBTB7A, ZC3H11A, ZC3H13, ZC3H14, ZC3H18, ZC3H4, ZC3H7A, ZC3HAV1, ZC3HAV1L, ZC3HC1, ZDHHC18, ZDHHC5, ZDHHC8, ZEB2, ZFC3H1, ZFHX4, ZFP36L2, ZFP62, ZFP91, ZFR, ZFYVE19, ZHX3, ZIC5, ZMYM2, ZMYM4, ZMYND8, ZNF106, ZNF148, ZNF185, ZNF217, ZNF292, ZNF316, ZNF318, ZNF362, ZNF423, ZNF462, ZNF574, ZNF592, ZNF608, ZNF609, ZNF638, ZNF652, ZNF687, ZNF768, ZNF800, ZNF830, ZNHIT2, ZNHIT3, ZNRF2, ZRANB2, ZSWIM8, ZYX, ZZZ3
